Paper: PMC2735828
Source: Rummagene, which extracts columns of genes from supplementary tables. Genes are given as human symbols even where the study used another organism, and not in the table's order.

Column: v1.xml-Table_1-Targetmolecule
Genes (5): NCAM1, IL4, CCL2, IL15, CD4
